Paper: PMC6985586
Source: Rummagene, which extracts columns of genes from supplementary tables. Genes are given as human symbols even where the study used another organism, and not in the table's order.

Column: fgene-10-01360.nxml--ENSG; fgene-10-01360.nxml--Gene_name
Caption: DEGs between normal tissues and tumor tissues of patients with CRC are present in **Table 1**  Top 20 differentially expressed genes between normal tissues and tumor tissues of patients with colorectal cancer (CRC)PLIN4CIDEATUSC5TUBB4ANPTX1DPP6KRT23MYOCRP11-138J23.1PENK
Genes (8): COL10A1 CST1 DPEP1 ESM1 NOS1 PPP1R1A SMYD1 TCN1

Column: fgene-10-01360.nxml--ENSG_1; fgene-10-01360.nxml--Gene_name_1
Genes (9): CIDEA DPP6 KRT23 MYOC NPTX1 PENK PLIN4 TRARG1 TUBB4A
